Gene lists read by software from the paper's tables and supplementary files (Rummagene). Names were converted to human gene symbols, whatever the organism studied; row order is not kept.

Genes (27): EFTUD2 PRCC FUS DDX41 HNRNPA1 RNPC3 SF3B1 PUF60 PRPF6 PRPF31 RNF113A RBM10 SNRPB CWC27 SNRPE PQBP1 TXNL4A SF3B4 PRPF4 DHX16 PRPF3 SNRNP200 PRPF8 SMN1 U2AF1 EIF4A3 RBM8A
Column: 13238_2021_Article_856.nxml--Gene
Caption: mutations in snRNP components and snRNP-associated proteins are linked to several human diseases (Table **1**)  Human diseases associated with mutations in spliceosome genesSNRPBSNRPESF3B1SF3B4EFTUD2PRPF6PRPF8SNRNP200TXNL4APRPF3PRPF4PRPF31RNPC3RNU4ATACPUF60U2AF1RBM10PQBP1CWC27DHX16PRCCRNF113ACXORF56DDX41EIF4A3RBM8AFUSHNRNPA1SMN1

Paper: PMC9232692
